Gene lists read by software from the paper's tables and supplementary files (Rummagene). Names were converted to human gene symbols, whatever the organism studied; row order is not kept.

Genes (5): ICAM1 CXCL10 EIF2AK2 EMP3 C3AR1
Column: 12957_2022_Article_2726.nxml--Hub_gene
Caption: and survival status. These samples were randomly divided into a training group (n = **2**)  Hazard ratio (HR), 95% confidence interval (95%CI), and P-value of hub geneC3AR1CXCL10EIF2AK2EMP3ICAM1

Genes (15): RTP4 TIMP1 CD14 CXCL10 C3AR1 SELL CCL5 EIF2AK2 CYBB EMP3 CXCL9 IL18 ICAM1 SLC31A2 BST2
Column: 12957_2022_2726_MOESM4_ESM.docx-0-gene
Caption: We removed samples with identical ID values and missing clinical data, leaving **4**  Additional file 4

Genes (199): TNFRSF9 P2RX7 BEST1 GPR183 CD82 ICAM1 ICAM4 MSR1 ATP2A2 CYBB MYC TLR1 CCL20 IFNAR1 IL15RA IL18 C5AR1 ATP2C1 RTP4 TAPBP EREG IL1R1 SGMS2 SLC7A2 RIPK2 CD55 IL7R TNFSF10 KLF6 NFKBIA NMI RASGRP1 SLC4A4 CXCL11 ACVR2A OSMR CCL2 CCL5 TNFAIP6 EDN1 IRF7 IL1B TLR3 ITGB3 LIF SLC28A2 NOD2 SLAMF1 ROS1 GCH1 PDE4B CXCL9 HPN APLNR ITGB8 C3AR1 CDKN1A EBI3 IRAK2 SCN1B CD48 BDKRB1 SPHK1 STAB1 IL18RAP SELENOS HBEGF BTG2 ITGA5 AXL LCP2 CX3CL1 KCNA3 CD14 PLAUR TPBG ADRM1 IL18R1 ATP2B1 CCL22 MMP14 RHOG LYN RGS16 CSF3R OPRK1 NDP CCL7 IL10RA GABBR1 TIMP1 CXCR6 CALCRL SEMA4D NFKB1 MEP1A SELL MEFV CD40 PTAFR RELA SCARF1 ABI1 PTGER4 TLR2 RAF1 GNA15 IL12B CMKLR1 FPR1 ADGRE1 GNAI3 AQP9 HRH1 RNF144B GP1BA NLRP3 EIF2AK2 PTGIR FZD5 CSF3 CXCL6 SLC1A2 LAMP3 IL1A SELE KCNMB2 LTA DCBLD2 CCRL2 IL4R VIP GPR132 LY6E F3 PTGER2 IL10 CSF1 CLEC5A CCR7 TACR3 NPFFR2 BST2 CXCL10 LCK IL2RB KIF1B GPC3 MARCO AHR PTPRE LDLR CHST2 CD69 ADM IL15 ADORA2B OSM NMUR1 TNFSF15 MXD1 SERPINE1 CD70 CXCL8 PSEN1 HIF1A LPAR1 IFNGR2 INHBA IL6 SRI PDPN CCL24 SLC11A2 NAMPT ACVR1B KCNJ2 SLC7A1 EMP3 CCL17 ICOSLG MET FFAR2 HAS2 TNFSF9 TACR1 IFITM1 PIK3R5 PCDH7 IRF1 OLR1 P2RX4 SLC31A2 TNFRSF1B PVR PROK2 SLC31A1 RGS1 P2RY2
Column: 12957_2022_2726_MOESM1_ESM.docx-0-ABCA1
Caption: The study’s flow chart is depicted in Fig. **1**  Additional file 1

Paper: PMC9389732
